Gene lists read by software from the paper's tables and supplementary files (Rummagene). Names were converted to human gene symbols, whatever the organism studied; row order is not kept.

Genes (9): AFP AMBP APOH CPA1 FGA FGG ITIH2 POMC SERPINF2
Column: main.nxml--Catalog
Caption: the genes were ranked and the top 10 genes were filtered as hub genes (**Table 2**)  Hub genes for DEGs, highly expressed genes ranked in cytoHubbaBetweennessALBSOX2GAD1POMCPRSS1RENHIST2H2AAHIST2H2AA3HNF4AONECUT1

Genes (9): AFP ALB GAD1 H2AC18 HNF4A PLA2G1B POMC SERPINF2 SOX2
Column: main.nxml--Rank_methods_in_cytoHubba

Genes (10): AFP ALB AMBP FGA FGG HNF4A POMC PRSS1 SERPINF2 SOX2
Column: main.nxml--Unnamed_2

Genes (9): ALB GAD1 H2AC18 HNF4A ONECUT1 POMC PRSS1 REN SOX2
Column: main.nxml--Unnamed_3

Genes (141): ABCC8 ACAN ADTRP AFP AGXT ALB AMBP AOC1 APOH ARHGAP6 ARHGEF38 ATP4A BFSP1 BRDT BTLA C1QL4 C1QTNF9B CABP1 CAMK2N2 CCL19 CD8B CEACAM21 CEL CELA3A CELA3B CETP CHGB CHRD CHRDL2 CHST13 CLDN18 CLPS CPA1 CPA2 CTNNA3 CTNND2 CTRC DHRS2 DKK4 F3 FAM180B FDCSP FGA FGF20 FGG GABRA2 GABRG1 GAD1 GATA2 GATM GCNT4 GFRA3 GLYCTK GP2 GPX2 GRB14 GRIK2 GRM8 GSTA1 GSTA2 GSTM3 H2AC12 H2AC4 H2BC11 H3C8 HABP2 HCRTR2 HMCN2 HNF1A HNF4A HOXB9 ITIH2 KCNH6 KCNK3 KL KLB LCTL LEFTY1 MEP1A MNX1 MS4A1 MUCL1 MYH7B MYL4 ONECUT1 ONECUT3 OSBPL6 PAQR6 PAX5 PDE3B PDX1 PF4 PLA2G1B PNMA5 POMC PRLR PRPH PRR16 PRSS1 PRSS2 RASD1 RBPJL REN RHBG RNF128 RTL9 S1PR5 SCG3 SCNN1B SCNN1G SCRT1 SCTR SEC14L5 SERPINA4 SERPINF2 SEZ6L SFRP5 SLC39A5 SLC7A14 SLC8A2 SOX2 SOX21 SPINK1 STAT4 STRA6 SULT2A1 SUN3 SVOP SYCN SYT6 TARM1 TCN1 TENT5C TF TMEM145 TMEM72 TRIM36 TRIM50 TSACC VIL1 VWA5B2
Column: mmc3.xlsx-Table_2_gene_annotation-Ensembl_gene_id
Caption: Table S2One hundred and fifty-seven genes composing the long-term survival related profile

Genes (143): ABCC8 ACAN ADTRP AFP AGXT ALB AMBP AOC1 APOH ARHGAP6 ARHGEF38 ATP4A BFSP1 BRDT BTLA C1QL4 C1QTNF9B CABP1 CAMK2N2 CCL19 CD8B CEACAM21 CEL CELA3A CELA3B CETP CHGB CHRD CHRDL2 CHST13 CLDN18 CLPS CPA1 CPA2 CTNNA3 CTNND2 CTRC DHRS2 DKK4 F3 FAM180B FDCSP FGA FGF20 FGG GABRA2 GABRG1 GAD1 GATA2 GATM GCNT4 GFRA3 GLYCTK GP2 GPX2 GRB14 GRIK2 GRM8 GSTA1 GSTA2 GSTM3 H2AC12 H2AC18 H2AC19 H2AC4 H2BC11 H3C8 HABP2 HCRTR2 HMCN2 HNF1A HNF4A HOXB9 ITIH2 KCNH6 KCNK3 KL KLB LCTL LEFTY1 MEP1A MNX1 MS4A1 MUCL1 MYH7B MYL4 ONECUT1 ONECUT3 OSBPL6 PAQR6 PAX5 PDE3B PDX1 PF4 PLA2G1B PNMA5 POMC PRLR PRPH PRR16 PRSS1 PRSS2 RASD1 RBPJL REN RHBG RNF128 RTL9 S1PR5 SCG3 SCNN1B SCNN1G SCRT1 SCTR SEC14L5 SERPINA4 SERPINF2 SEZ6L SFRP5 SLC39A5 SLC7A14 SLC8A2 SOX2 SOX21 SPINK1 STAT4 STRA6 SULT2A1 SUN3 SVOP SYCN SYT6 TARM1 TCN1 TENT5C TF TMEM145 TMEM72 TRIM36 TRIM50 TSACC VIL1 VWA5B2
Column: mmc3.xlsx-Table_2_gene_annotation-hgnc_symbol
Caption: Table S2One hundred and fifty-seven genes composing the long-term survival related profile

Paper: PMC7557892
